Source: Rummagene, which extracts columns of genes from supplementary tables. Genes are given as human symbols even where the study used another organism, and not in the table's order.

Genes (229): SPTBN1, RPS9, KCTD12, SNCG, AHNAK, SMAD1, GLS, RPL37, RPL10, EFEMP1, PLAAT4, POGLUT3, FMO2, RPLP2, IGFBP6, DIXDC1, HHEX, NR2F2, RPL22, LYST, EEF1D, LGALS1, CYP1B1, COPRS, RPL27, RPS18, RASA4, IL34, AKR1C2, SCARA3, BTN3A2, RPS27A, DAPK1, TFF3, RPL9, MGP, SCNN1B, GPX4, ITPR2, MINDY4, GIMAP7, RPL3, RPL24, BMP4, RPS2, SULF1, MZT2B, PLXDC2, SH3BP5, GAS6, LUM, C7, EGFL7, RPL21, RPL35, S100A13, FABP4, C12orf75, RPL34, TGFBR2, NOP53, STXBP6, RPL36, USP8, NUDT4, SPINT2, GPM6A, RPS21, RPL36AL, RPS3, LFNG, CLDN5, DCN, ALDH1A2, KALRN, PRCP, IER3, TMEM98, RPS24, NIBAN1, AKT3, RPL35A, RPL30, TPT1, PLCXD3, ERAP2, PFDN5, GALNT15, SF1, ALDH2, MMRN1, LMO2, KCNN3, RPS25, EGLN3, TMOD1, SMDT1, EEF1B2, WASHC4, RPL26, CFD, GIMAP8, AKR1C1, FOXC2, ZNF521, EFNA1, CRTAC1, ADIRF, RPL38, NUMA1, FTL, TGM2, ALDH1A3, MLPH, DPT, RPL27A, RPS29, DNASE1L3, NUDT3, HLA-DQA2, SRSF7, CCDC80, DKK3, NACA, RPL32, VAMP5, RPL13, RPS14, POSTN, ATL2, TNFSF10, GIMAP1, ROBO4, MAOA, HLA-A, MPDZ, LIMCH1, NOSTRIN, PPP1R16B, ITGA10, SOX18, RPLP1, ACKR4, COL3A1, S100A6, S100A4, ALDH3A2, WFS1, HEBP1, HLA-DRA, CCDC3, TIMP1, LITAF, RPS23, RPL37A, APOD, PERP, PRR5, ARRDC3, C6orf141, NRP2, HOMER3, NUPR1, RAPGEF5, TGFBR3, MFAP4, RPL11, RPL19, RPL23A, NRN1, PLAT, ERP29, FLRT2, PMEPA1, CTTNBP2, LAMA4, TCEAL2, WSB1, DOCK4, RBP1, MAFB, LTBP4, SLC25A3, TIPE1, ARHGAP29, CLU, HAPLN3, NPC2, HIPK2, HLA-DQA1, PHACTR2, CCL14, RPS27, VWF, FAM107B, OAZ1, CRYL1, RPL18, TFPI, LAMB1, METRNL, CRTAP, PLK2, CTSD, SESN3, RPS3A, S100A10, OST4, RPS15A, RPS12, GPR146, TMT1A, PPP3CA, CPD, EIF2D, FABP5, ZFP36L1, IGFBP4, GIMAP4, NDUFB1, GJA4, RPS19, KIT, TOMM7, CDH13, CFH, MARCKS, COMMD6, RPL39
Column: supplementary_table_1.xlsx-DEG_pc-VcapA-EC-Unnamed_8

Genes (366): NFKBIA, SERTAD1, BTG1, AQP7, PLAUR, THSD7A, HLA-DRB1, ITPRIP, SCML1, SELENOW, PTMA, NES, TRMT10C, ZYX, IFITM3, SLC52A3, DDX21, CCNL1, RAMP2, NPDC1, MT1M, RUNDC3B, IL6, SYBU, TSC22D1, PTPRB, IRF2BPL, EMP1, XAF1, PTP4A1, EIF4A1, DNTTIP2, IER2, MEX3C, IGFBP2, MAFF, CTSH, ADGRL4, DIS3, TSPAN14, EGR1, RNF145, LIFR, SPRY4, RHOC, RTN4, CCNY, FGF2, SPRY1, MEF2A, TSHZ2, RAC1, EGR3, PTP4A3, PITPNC1, PER1, SLC39A10, DUSP5, ADAM15, AHR, FLT1, RDX, PICALM, TNFRSF12A, BZW1, UBALD2, PLK3, HEY1, IRF7, EDNRB, CPM, TPM3, SLC25A25, CD320, HES4, SNAI1, CD99, PGM2, MAPK1IP1L, LSR, GOLGA8A, RAB5A, PPP1R14A, PELO, AIF1L, RASGRF2, ARPC5L, TUBA1C, MSX1, RGCC, TUBB4B, ALPL, FOSB, MLEC, MRPL33, PCDH1, ANXA1, CALM1, TFG, MX1, CWC25, NECTIN2, FEM1C, FAM171A1, CDC42, PDLIM5, PML, BTNL9, ITPKC, ACBD3, CPNE2, STC1, JAM2, LMCD1, ADAMTS4, TNFRSF10D, ARPC1B, YWHAH, PIK3R3, BAG3, KYNU, RASGRP3, TPM1, H3-3B, HBEGF, APLP2, H3-3A, TUSC1, TUBA1A, CPEB4, ADAMTS1, BCLAF1, ACTG1, CRIP2, DDX5, MT2A, FURIN, COBLL1, SWAP70, FGL2, TBC1D1, CYYR1, NFKBIZ, TBCB, ACTR3, SORBS2, PHLDA1, DEGS2, C2CD4B, ATP1A1, CXCL12, STAT3, C1orf54, HNRNPAB, CHSY1, CLIC4, ABCB1, KLF11, ID3, CD81, HEG1, ARPC2, AP1S2, CCL2, IFITM2, PRDM1, LRRC8A, PFN1, GAPDH, EIF5, AKAP13, CSNK1A1, SERPINH1, TAF7, FAM89A, DDAH2, EML4, POMP, RAB2A, CEBPD, PLPP1, ITPRID2, HLA-DRB5, IER5, MCL1, SLC2A3, SOCS3, AQP1, APCDD1, PPP1R12A, ID1, PPA1, PALMD, IDI1, EGLN2, ZEB1, BHLHE40, KDM6B, ACTB, RHOA, CDC37, MAP1LC3B, APOLD1, COL21A1, FAM110D, DPH3, MYH11, JUND, ADAMTS9, HELZ2, NAMPT, PEA15, UBC, CRYBG3, GADD45B, FOSL2, TM4SF1, COL4A1, CDKN1A, ZFAND5, FOSL1, GJA1, CITED4, CALCRL, KLF9, EIF1, PPP1CB, TIPARP, TOPORS, IQGAP1, ST6GALNAC1, CDH11, GNAS, SRGN, RGS5, ADCY4, ICAM1, JAG1, PNP, STX12, MT1X, NQO1, NR4A1, TPM2, IL27RA, FKBP5, MCC, VCL, ETS2, KHDRBS1, PTGDS, AGPAT2, RHOB, PPP1R15A, RNPS1, UACA, LUZP1, EPAS1, CFL1, A2M, MIDN, TSSC4, FAM107A, CDC42EP3, SOX17, SRSF10, MET, TUBB6, BCAM, GLUL, BST2, YWHAQ, INSR, SRP14, TAGLN2, TES, STOM, SEMA3G, PTP4A2, VSIR, CPNE8, TRIB1, IFI16, CD300LG, C11orf96, LCN6, MT1A, HSPA1B, JAG2, YBX3, ZFP36, ELOVL7, CYCS, HLA-B, IFI27, PDK4, TIMP3, UBE2D3, CAPNS1, JUNB, KLF4, EVL, TMSB10, EMCN, GSN, ASS1, KLF10, ARF6, NEDD9, LMNA, KPNA2, DLC1, ETS1, ABL2, ARL15, PTPRG, NOS3, ATP5MC3, ZBTB16, ATP1B3, MYL6, CNN2, TSPAN13, HSPA2, ARID5A, MYC, CSRNP1, SGK1, LDHA, MAP3K8, ACTN4, LPCAT2, CCN1, FBLN2, BTG2, TUBA1B, NHERF2, SERTAD3, TPM4, RAB5C, THBD, HYAL2, IFI6, SREBF2, ITM2A, SHISA5, PIM1, PKN3, NFIL3, VMP1, CASKIN2, LDLR, IGFBP7, SOCS2, YRDC, MAT2A, MYL9, VWA1, GMNN, BSG, LTBR, SAT1, GADD45A, MTRF1L, ACTA2, UBE2J1
Column: supplementary_table_1.xlsx-DEG_pc-VcapA-EC-Unnamed_16

Genes (146): EFEMP1, TMEM98, ACKR4, FLRT2, RPS14, RPL19, TGFBR2, NACA, KIT, NUPR1, SESN3, RPL37A, LYST, HLA-DQA2, VWF, TIPE1, FOXC2, RPL27A, FMO2, SCARA3, MPDZ, RPS15A, RBP1, NR2F2, BMP4, HOMER3, RPS2, LIMCH1, RPL13, RPL39, MMRN1, PLCXD3, RPL36, CLDN5, C6orf141, COMMD6, MAFB, EEF1D, RPL34, RPL23A, RPS12, TCEAL2, RPLP2, TFPI, SOX18, FABP4, RPL24, TOMM7, RPL21, SCNN1B, LAMA4, RPS29, FTL, RPS19, RPL32, APOD, MINDY4, RPL22, S100A4, DKK3, PFDN5, S100A10, COL3A1, MLPH, RPLP1, TIMP1, RPL26, RPS18, RPS25, GLS, GIMAP7, EFNA1, TGM2, RAPGEF5, TPT1, DCN, RPS21, EEF1B2, RPL36AL, IL34, RPL3, MZT2B, MARCKS, MGP, METRNL, AKR1C1, NUMA1, RPL37, RPL30, GPM6A, EGFL7, GIMAP4, SMAD1, RPL38, HLA-A, PERP, AHNAK, RPS24, FABP5, HLA-DQA1, NOP53, RPL35A, ROBO4, SPINT2, LAMB1, S100A6, RPL35, RPL18, RPL10, RPS27A, ZFP36L1, AKR1C2, CCL14, WSB1, WFS1, CCDC80, HHEX, RPS9, CYP1B1, CLU, ALDH1A2, PLAT, RPS27, LMO2, DNASE1L3, CRTAC1, EGLN3, TMOD1, RPL11, FAM107B, IGFBP4, IER3, RPL27, DIXDC1, RPS23, ADIRF, LGALS1, RPS3, DPT, ZNF521, PRR5, CFH, NRP2, RPS3A, RPL9, TFF3
Column: supplementary_table_1.xlsx-DEG_pc-VcapA-EC-Unnamed_24

Genes (523): TSPAN13, EMP1, SPRY1, IER5, ELOVL1, MFSD2A, HSPA1B, CSNK1A1, AKIRIN1, HLA-DPA1, HYAL2, EIF4A1, PRSS23, BCLAF1, ARF6, KLF9, ELOC, SOD2, ID3, CALR, SERBP1, LRRFIP1, KRT7, CCNL1, IFIT1, SPRY2, TUBA1A, SAMHD1, SOCS3, SMAGP, SFPQ, SH3BGRL3, NBL1, RASAL2, PDE10A, TM4SF1, EZR, EPB41L3, IGFBP7, JUNB, ENG, ACTA2, STING1, DDX5, THSD7A, TAF7, ATP5MC3, LTBR, MYH11, CSRP2, TMEM273, UTP3, RHOA, JAG2, YWHAQ, ZNRF3, EIF3I, SYT15, ARPC5L, PTPN5, YTHDF2, MCL1, AGPAT2, RAMP2, ACKR1, FGF2, GFOD1, JMJD1C, NXT1, ARPC2, BZW1, GLUL, HPCAL1, SOX4, INSIG1, TACSTD2, CCL2, LTC4S, DIAPH1, ATP1A1, RUNDC3B, NAMPT, HSPA5, RASGRP3, SWAP70, OAF, SRSF10, VMP1, GUK1, RBFOX2, CCND3, TMC6, ADAMTS9, GNB4, SORBS2, RAN, ACTG2, TM4SF18, EML4, MLEC, IL6, SNAI1, C2CD4B, TMBIM1, HNRNPM, MAP1LC3B, DAAM1, FAM107A, ARID5A, TPST2, RPL17, DDX3X, LCN6, PALM, UACA, TMSB10, ANXA1, CCN1, PDLIM5, GOLGA4, SMIM10, DPEP1, GLO1, ELF1, CNKSR3, DIPK2B, PTP4A3, FKBP5, NPDC1, TNFRSF10D, SLC1A5, AMD1, ID1, EVL, S100A10, UBALD2, TLNRD1, PLAUR, BCAP31, FBXO31, TSSC4, ITPKC, LMNA, APCDD1, MYADM, PLEKHG1, TIMP3, KLF4, IRF7, NECTIN2, CEBPD, ITGA6, CSTB, CD58, INSR, MSX1, CDC42EP3, H3-3A, KRT18, IRF1, IFI44L, ACTN4, SLK, MEF2A, PTTG1IP, TMEM165, PDLIM1, BTG2, SOCS2, SMAD9, STC1, ZC3HAV1, SCARB1, HSP90AA1, JUND, VCAN, FOSL2, RPGR, BCL3, CSF3, TIPARP, CTSH, CHSY1, ZBTB16, PPP1R15B, HIF1A, VSIR, HOPX, ITPRID2, CAP1, ANKRD28, RAB11A, PFN1, SLC52A3, AP1S2, NKTR, HSPA12B, EIF1, HIPK3, CDH2, SELENOW, ATP2B1, EFHD2, MCUB, NES, LUZP1, ZFP36L2, DDAH2, SERPINH1, ARID5B, SPATA13, MTPN, TIAM1, MARCKSL1, ATF3, HEG1, TSHZ2, BDKRB2, APOLD1, SELE, IGFBP2, S100A11, LPAR6, MKNK2, SYNE1, ADGRL4, CCDC68, KLF6, FAM89B, CNN2, SAV1, GNAI3, AHR, RHOC, CACHD1, PALMD, EVA1C, TPM4, MEOX1, SERTAD2, VASP, TPM2, MT1X, PLEKHO1, IRF2BPL, YWHAH, MALL, FBXO34, MAP3K8, SET, ZNFX1, PDLIM7, CD200, PDK4, FOSB, PLCG2, NQO1, HELZ2, SOX17, IFI27, SLC39A10, PIK3R3, IFITM2, UBE2J1, DUSP6, CDC42SE1, GADD45A, SPOCK1, HSPA1A, FRY, MAFF, RAB2A, EHD4, ITM2A, LGALSL, WNK1, NHERF2, B3GNT5, YRDC, PHLDA1, JPT1, ENO1, PTGDS, AP1S1, PLCB1, FOXO3, TRMT10C, TUBB6, SHISA5, PNRC2, PIM1, SEMA3D, ADAM15, FILIP1L, YPEL2, BHLHE40, RALY, LRATD1, PTMA, NIBAN2, GOLGA8A, MET, LDHA, ICAM1, TSPAN7, TRIB1, EGLN1, DOC2B, LMCD1, ATP5F1B, FXYD5, MRAS, FRMD4B, CLEC1A, LEF1, MT1E, LIMS2, ARPC1B, TBC1D4, GABARAP, JAM2, GSPT1, MYO1C, PCDH1, XAF1, NUFIP2, TRIOBP, TMEM70, MT2A, EPS8L2, SPCS3, NFATC2, NFKBIZ, GNAI2, RRAGA, CDA, TOPORS, RAP2A, DIS3, SLC25A25, TPM1, SLC75A1, DBN1, RBMS1, LIFR, VWA1, ODC1, GPCPD1, ZFAND5, HBEGF, CORO1C, CPXM2, EGR1, PLK3, ZNF608, RGS16, EPHA4, UGCG, PTPRG, CALCRL, TUBB4B, ATF4, TUBA1C, LSR, SHC1, MYC, ARL6IP1, SH3BP4, HNRNPA0, MAT2A, IMPDH1, DUSP5, GADD45B, ST6GALNAC1, SLC25A5, FAM110D, GRN, RTN4, TAMALIN, RALGDS, FOSL1, PTPRB, SELENON, CDC37, DNAJA1, VAT1, TMTC1, STOM, CLEC2B, KLF10, MTRF1L, MT1M, H3-3B, EEF2, TPM3, PKM, UPP1, NOLC1, RHOU, ELOVL7, FAM171A1, SGK1, BTG1, PRDX1, LDLR, CELF2, IER2, SSH1, MAPK1IP1L, SPHK1, TES, C11orf96, RAC1, RAB5C, FAM89A, AKAP13, CLIC3, NAA10, CSRNP1, ABCB1, IFI6, ETF1, GAS2L1, ADAMTSL1, RGS5, STAT3, ACBD3, CCN2, GGT5, PMP22, ENTPD1, PITPNC1, ABCG2, CD320, SLC2A3, YBX3, RAPH1, AKAP12, ETS1, HLA-DRB1, UBE2D3, AGRN, C14orf132, FGR, AQP1, SRGN, MT1A, DES, TPD52L1, GYPC, HNRNPAB, HS3ST1, PNP, NFKBIA, PXDC1, FAM177A1, ADAMTS4, DDX21, MIDN, ZYX, HNRNPK, PTPN14, CPVL, GAPDH, CDC42, PAXX, SLC38A1, CDKN1A, ITPRIP, KHDRBS1, TXN, RIPOR2, UBC, ACTB, SLCO2A1, IFI16, BAZ1A, PLCB4, CARHSP1, ADAMTS1, CFL1, CD55, BST2, DNTTIP2, NPNT, TINAGL1, GJA1, HLA-DRB5, EIF4G2, PPP1R15A, LGALS9, CRIP2, NEDD9, SERTAD1, NOS3, CCND1, BSG, BAG5, DPH3, ACTG1, BAG3, DLC1, NUCB1, ZFP36, MEX3C, TSC22D1, CNN3, IFIT3, ITGB1, HSP90AB1, NFIL3, TSPAN1, STMN1, SIGIRR, THBD, DEGS2, DOCK11, SPAG9, PIK3C2A, SELP, PELO, ARHGDIA, MGAT1
Column: supplementary_table_1.xlsx-DEG_pc-S-EC1-pc-S-EC1_Compare_erectile_dysfunction_ECs_vs_normal_ECs_using_combined_ED_ED_DM_and_ED_nDM; supplementary_table_1.xlsx-DEG_pc-S-EC1-Unnamed_16

Genes (215): RAPGEF5, LYST, SPARCL1, PLK2, SLC2A1, LIMCH1, CRTAC1, HIF3A, RPS26, S100A6, DNASE1L3, RPL35A, FAM167B, SNRK, SOX7, FXYD6, RPS11, VWF, PRXL2A, CDH11, PSME2, RPSA, GALNT15, FN1, PLAT, GJA4, FOXC1, RPS3A, TIMP1, HLA-DQA2, ID2, RPLP2, RPL36, TGM2, C6orf141, TSPAN18, EFNA1, TCEAL2, PSMB9, COMMD6, CD9, SOX18, MINDY4, GIMAP4, GPX4, IGFBP4, COPRS, HIPK2, PLSCR4, GUCY1A1, KRTCAP2, ATP8B1, PFDN5, DCN, SGCE, GIMAP8, ST6GAL1, RPL9, BLCAP, RPL37, PLCXD3, RPS27A, TMOD1, SULF1, FAU, GPR146, GBP2, ERAP2, LFNG, SEMA3E, IER3, FTL, MLPH, RPS15A, ARHGAP29, HLA-DRA, BMP4, RPS3, GIMAP7, SLPI, IGFBP6, EEF1B2, EGLN3, HLA-DMA, RPL36AL, SCARA3, AKR1B1, APOL3, PTGS2, RPL27A, TNFSF10, RPS19, MAFB, PDCD4, RPL30, HHEX, RPS21, VPS13C, RPL18A, S100A13, GIMAP6, RPS29, CHRM3, RPL27, PPP3CA, CCL14, ITGA10, TPT1, PLXDC2, ROBO4, WFS1, LAMA4, FOXC2, SULF2, PLAAT4, MPZL2, AAK1, GAS6, MMRN1, KIT, GLS, VAMP5, JUP, RPL24, RPL39, RPS18, BEX5, LITAF, CRIM1, INMT, WSB1, ACKR4, RPL35, EFNB2, THSD4, ATL2, CPD, EGFL7, ARL4A, HLA-C, COL18A1, SYNPO, APOD, NOSTRIN, PIM3, OAZ1, RPS14, DEPP1, RPS27, ICAM2, LGALS1, SPINT2, KCTD12, RPS9, AKR1C1, NRP2, MRPL51, GIMAP1, ARHGAP20, NUDT4, CFH, TXNIP, TOMM7, PERP, NDUFB1, MGP, RPL23A, HLA-A, C7, EFEMP1, GATA2, SIRAL2, FMO2, B2M, BTN3A2, CDKN1C, ALDH1A2, CYP1B1, RASA4, LDAF1, HLA-DQA1, AKR1C2, RUNX1T1, RPLP1, DUSP1, CCDC3, PRDX5, CDH13, NAA38, LAMB1, KCNN3, LYSMD2, RPL21, TBX1, FLRT2, DKK3, RPL38, ADGRF5, ABHD6, RBP1, ARL2, LPP, RPL15, CLEC14A, CRHBP, JUN, SELENOP, IGFBP3, RPL37A, PLA2R1, ITPR2, PSMB10, CCDC80, RPL18, TMEM98
Column: supplementary_table_1.xlsx-DEG_pc-S-EC1-Unnamed_8

Genes (212): FOXC1, TNFSF10, THSD4, GIMAP8, CLEC14A, RPS9, MRPL51, RPLP1, LAMB1, ARL2, RPL18A, VAMP5, CFH, GIMAP4, JUN, SPINT2, CRIM1, CRHBP, AKR1C1, WSB1, RPL23A, NDUFB1, RPS27A, PDCD4, SOX18, INMT, CDH13, NOSTRIN, RPSA, RPS21, SULF1, RPS11, DKK3, EGFL7, HLA-DQA2, APOL3, OAZ1, CYP1B1, MINDY4, MMRN1, ARHGAP29, C6orf141, RPS15A, RPS19, ROBO4, GBP2, S100A13, VWF, BLCAP, ARHGAP20, ATP8B1, KIT, RPL35, PSMB9, FXYD6, RPS14, CRTAC1, MPZL2, IGFBP6, BTN3A2, ITGA10, PLCXD3, GUCY1A1, RPL24, TXNIP, PLAT, RPL27, HLA-DRA, ABHD6, AKR1B1, IGFBP3, SIRAL2, APOD, CHRM3, FMO2, AKR1C2, RPL9, MLPH, C7, RASA4, ALDH1A2, FN1, PLSCR4, RPLP2, RPL30, RPS18, TMOD1, PLK2, LYSMD2, PRXL2A, SLPI, CCDC80, RPL35A, RBP1, FAM167B, EFEMP1, LDAF1, DNASE1L3, PERP, PPP3CA, MAFB, HLA-DMA, HHEX, GPX4, KCTD12, EEF1B2, HIPK2, GIMAP1, RPL38, CCL14, RPL36AL, FTL, B2M, ARL4A, ICAM2, PSMB10, FLRT2, VPS13C, COPRS, RPS27, ST6GAL1, CDKN1C, HIF3A, RUNX1T1, GIMAP6, BMP4, WFS1, SPARCL1, LIMCH1, ATL2, GPR146, HLA-C, RPS3A, CCDC3, GALNT15, TIMP1, BEX5, RPL27A, PFDN5, RAPGEF5, SYNPO, PLAAT4, S100A6, NAA38, SEMA3E, COL18A1, GAS6, CD9, GATA2, IER3, ITPR2, GIMAP7, HLA-A, COMMD6, LGALS1, IGFBP4, RPL37, LYST, RPL18, RPL15, FAU, RPS29, RPL36, AAK1, PIM3, PLXDC2, SELENOP, LITAF, RPS3, TMEM98, RPL21, RPL37A, SULF2, JUP, LPP, TSPAN18, ADGRF5, KCNN3, PRDX5, TOMM7, LAMA4, TGM2, SGCE, SNRK, TPT1, EGLN3, ERAP2, NRP2, PLA2R1, ID2, NUDT4, LFNG, DEPP1, GJA4, DUSP1, MGP, EFNA1, GLS, DCN, FOXC2, RPS26, SCARA3, HLA-DQA1, SLC2A1, SOX7, KRTCAP2, RPL39, PTGS2, TBX1, ACKR4, CPD, TCEAL2
Column: supplementary_table_1.xlsx-DEG_pc-S-EC1-Unnamed_24

Genes (435): ARFGAP3, CDC42EP4, SRRM2, PODXL, NOLC1, RBM39, LCN6, C2CD4B, IL4R, ATP5MC3, TAF13, CKB, TLE4, ADAMTS9, KLF10, DEK, CYCS, TSC22D3, CCNL1, TPM3, TUBB2A, ADRB2, SDCBP, TSC22D1, BHLHE40, ODC1, ELOC, LPL, MIDN, RSRC2, PLXNA2, SMTN, TXN, BZW1, ARHGAP26, SKIL, PDLIM1, REL, RYBP, BAIAP2, LDLR, CHD1, ACTG2, RHOU, SPAG9, CAVIN2, NFATC2, TES, KMT2E, CEBPD, TMEM70, SYNM, ZBTB16, H2AX, CERT1, SERPINE1, PPP1R15A, DNAJA1, DDX3X, DDX5, SPTY2D1, ITPR1, SNAI1, GADD45B, JMJD1C, SPATA2L, KLF9, NUFIP2, HBEGF, SLC25A25, PLEKHG1, SOX17, EGR3, CAV2, CEBPB, NFATC1, BCL6B, TPM1, HIPK3, TOPORS, TRA2B, ZC3H12A, CCN1, RBM25, VGLL4, ACTA2, TUBB6, NR4A2, EVL, HNRNPU, EIF1, NASP, HYAL2, LMCD1, IL6ST, RFX2, CXCL2, SOCS3, PCF11, CREM, RND1, SNAPC1, ARF6, CEBPZ, B4GALT5, FOSL2, PTGDS, SGK1, JUND, ZFP36, NR4A1, IFI6, TUBA1A, GOLGA8A, COCH, CREB5, DES, STC1, THSD4, GPATCH2, SERPINB1, NECTIN2, NHERF2, HEG1, APOLD1, IRAK3, CFAP298, MYADM, JUNB, PCDH12, HSPA8, SRSF10, PDK4, PIM1, LIMCH1, BST2, DNTTIP2, FKBP5, TNFRSF12A, NRARP, CEMIP2, CD200, TIPARP, PNRC2, PDLIM3, STOM, STXBP6, SELENOK, BTG2, ACKR3, RGCC, HSPA1A, NCOA7, DNAJB1, HSP90AB1, SERTAD3, PDLIM5, CALCRL, PNP, EIF4A1, KDM6B, FAM107A, DLC1, PRSS23, AFF4, FDX1, NEDD9, TAF7, EGR1, ELL2, CHSY1, EIF4G2, CCNH, S100A10, INHBB, RORB, H3-3B, ENTPD1, ATP2B1, SELENOW, KLF6, RGS16, PIK3R3, MT1E, MEDAG, RTN4, TTN, NFKBIA, SPRY4, MDFIC, CALD1, HBB, ARID5A, TSHZ2, ADAMTS1, YWHAH, NDRG1, FLT1, CCDC68, UPP1, PRRC2C, NKTR, AKAP13, RALGDS, MAFF, STAT3, RAB21, MYL9, TSPAN5, IGFBP3, ITPKC, AKAP12, MCL1, YWHAZ, NBL1, IFI27, NFKBIZ, ID1, CD9, ACTG1, GPRC5A, THBD, EMP1, ACKR1, HNRNPA3, MAP1LC3B, GGT5, TUBB4B, SMARCA5, RGS5, CFAP20, TNFAIP3, PPFIBP1, PPP1CB, SLC1A5, CWC25, DDX3Y, PMP22, JAG1, HNRNPA0, BCLAF1, HSPA1B, PLAUR, FILIP1L, IGFBP5, TSC22D2, UBE2D3, CPE, RBBP6, UAP1, B3GNT5, CDKN1A, CDKN2D, TMBIM1, HLA-DRB5, CDC42SE1, SBDS, HIPK2, CSRNP1, VSIR, AP1S2, IRF1, RAPH1, SMOC1, SRGN, VPS37B, BPTF, NAMPT, ANXA1, SEMA4A, KIAA0040, RBP1, BAG3, ELF1, KLF4, TPM2, PALMD, BTG3, IER5L, DUSP5, IGFBP6, MAPK1IP1L, IL32, TAGLN2, ACTB, SFPQ, REEP3, NFKBID, ITM2A, SOCS2, IQGAP1, GUCY1A1, C11orf96, ETS1, FAM177A1, LMNA, FAM107B, UBE2S, HNRNPA2B1, PTGS2, CD83, TJP1, ARHGDIA, PCM1, YPEL2, CASKIN2, AKAP9, ZC3HAV1, UBC, LDHA, MAT2A, CDC42EP2, ARL5B, LSR, IFRD1, INPP1, EGR2, COQ10B, IL33R, ZNF331, JOSD1, HNRNPF, MYC, DDIT4, HES4, CCL2, CELF2, FAM133B, ATF3, CDC42EP3, FOXP1, NFE2L2, ANKRD37, TIPE3, HSP90AA1, TRIB1, FOSL1, HLA-DRB1, DPH3, TNFRSF10D, AMD1, MT1X, IER2, IER5, INSIG1, FOSB, ZFAND5, SERTAD1, PLEKHO2, TPST2, ITPRIP, PLPP1, ST6GALNAC3, LRRFIP1, XAF1, PER1, ICAM1, PLCG2, SOD2, ITGA9, TUBA1C, FUS, NPNT, NUCLEOLIN, MAP3K8, DIS3, ENDOD1, PTP4A3, EHD4, TACC1, LUZP1, SLK, MT1M, SLC12A2, KLF13, MLF1, FAM110D, TSPYL2, PXDC1, YBX3, AHI1, PLK3, HSPH1, ATP1A1, CD55, SYNE1, TPM4, MIDEAS, CNN1, TOB2, IFI44L, SLC2A3, CCND1, CALM1, HIC1, AKIRIN1, KBTBD2, TOB1, DDX21, PPP1R15B, HNRNPM, UTRN, PER2, NFIL3, KPNA4, MYH11, TAMALIN, DUSP2, EIF1B, CSF3, MTRF1L, EIF5, ANGPTL2, HSPB8, ABCG2, PROX1, SORBS1, PIK3R1, INHBA, FMO2, LRATD1, BCL3, XBP1, MINDY2, TIMP3, VAMP2, MYLK, VEZF1, ADAMTS4, DDR2, JDP2, PACSIN2, SON, PDGFA, KRAS
Column: supplementary_table_1.xlsx-DEG_pc-S-EC2-pc-S-EC2_Compare_erectile_dysfunction_ECs_vs_normal_ECs_using_either_combined_ED_ED_DM_and_ED_nDM_or_ED_DM_and_ED_nDM_seperately

Genes (194): FLI1, KIT, GMFG, RPL27, NNMT, GIMAP6, CDH13, PDLIM2, ATP6V0E1, MYL12B, SMAD1, GIMAP4, PLSCR4, TOMM7, TSPO, LSM2, UQCRB, CLDN5, MYL12A, SPARC, WFS1, SNCA, KCTD12, RPL15, CRIM1, RPL36AL, CST3, NUAK1, TNFSF10, INMT, MPZL2, ERAP2, MAFB, NPC2, AP2S1, HLA-DRA, PIM3, HLA-DQA2, RPL19, ATP5F1E, RPL27A, PLVAP, GIMAP2, PLAAT4, GIMAP8, A2M, EGLN3, GBP2, RPS19BP1, SERF2, IFITM1, RASA4, RPS27L, LYL1, ARRDC3, NDUFC2, OLFM1, FTL, KRTCAP2, RPS3, AKR1C3, UXT, ARL2, COXFA4, RPS19, RPS29, VAMP5, CD151, DKK3, RPS3A, CARD16, GIMAP1, MRPL51, DNASE1L3, REXO2, FIS1, PARK7, COMMD6, MRPL17, RPL7A, RPL30, BTN3A2, PRDX2, RPL11, GUK1, RPL37A, HLA-C, POLE4, COPRS, CMIP, HAPLN3, PRDX5, SLC3A2, MGP, MINDY4, RPS4Y1, S100A6, RPL34, ATP5MJ, AKR1C2, ST6GAL1, RPL26, RNASE1, HLA-A, PSMB8, TIMP1, NR2F2, RPS4X, CD63, STAB1, HRCT1, EFEMP1, IMP3, RPS24, ROBO4, FOXC1, VWF, TMSB4X, NOSTRIN, GJA4, PLAAT3, ERP29, RPS9, RPLP1, RPL18, GPX4, RPS14, PSMB9, RPS26, HHEX, RPL23A, COL12A1, HSPG2, RPS2, RPL38, FBLN2, PECAM1, CNPY2, ARL4A, LAP3, YPEL3, OAZ1, PTMS, HLA-DMA, FAM167B, ANXA2, APOD, FLRT2, LMO2, RPL37, GPR146, RPS18, ENG, ACKR4, GIMAP7, B2M, RPL3, SELENOH, NDUFB1, ARHGDIB, FBN1, IGFBP2, NRGN, BBLN, NAA38, SOX18, S100A13, SOX7, PFDN5, TUBB, BRI3, ARF5, CTSC, SEC11A, MIF, EDN1, NUPR1, TIMP2, NDUFB7, NFIB, CCL14, CCDC3, RAB38, BMP4, IGFBP7, IGFBP4, RPL32, RPS27, IL33, MRTFB, ELOB, ALDH1A2, DEPP1, MMRN1
Column: supplementary_table_1.xlsx-DEG_pc-S-EC2-Unnamed_8

Genes (433): HSP90AA1, SON, ACTA2, RAB21, CDC42EP4, PDLIM1, CCNL1, PTGDS, DES, CDKN1A, ARHGAP26, LRRFIP1, IL33R, AKAP12, ADAMTS4, CSF3, SOCS3, RHOU, DDIT4, DLC1, ACTG1, NBL1, RTN4, VEZF1, ELF1, TOB1, KLF9, IRF1, CAV2, PTGS2, AKIRIN1, HIPK3, TSC22D3, REEP3, YWHAZ, TIPE3, PLAUR, SERTAD1, HNRNPM, NFE2L2, RSRC2, ZC3H12A, DIS3, SYNE1, ACTG2, ACKR1, PIK3R3, ATF3, EMP1, PMP22, IGFBP5, BTG3, AKAP13, MYC, AP1S2, MTRF1L, MAP1LC3B, PRRC2C, THBD, STC1, ANKRD37, ACKR3, EGR1, CPE, IER2, PODXL, IFI6, FOXP1, TSPYL2, TES, PTP4A3, SPATA2L, SFPQ, JUNB, CAVIN2, HSPH1, CDKN2D, VSIR, ST6GALNAC3, H2AX, ARL5B, INHBB, KLF13, ICAM1, BST2, B3GNT5, RGS5, BAG3, IGFBP3, PLEKHO2, SLK, PLXNA2, CCND1, SOX17, RND1, CEBPZ, TJP1, APOLD1, HSPA1A, IGFBP6, PLPP1, UTRN, PER2, NPNT, NDRG1, ATP5MC3, PDLIM3, TPST2, ETS1, TPM3, CCN1, CFAP298, NKTR, SOD2, COQ10B, IL4R, HNRNPU, EIF1B, ITPRIP, ARID5A, FAM107A, SRRM2, TSC22D1, ENDOD1, LPL, STXBP6, MAT2A, ARHGDIA, PLK3, SGK1, CXCL2, CREB5, TSC22D2, MAP3K8, ZFAND5, TMBIM1, CNN1, SLC25A25, SELENOW, IER5L, PNRC2, MT1M, NFATC2, EIF4G2, TUBA1A, MYL9, KRAS, XBP1, PACSIN2, RAPH1, TTN, ACTB, CDC42SE1, S100A10, ELOC, GGT5, PER1, UAP1, MYLK, AHI1, TRA2B, UBE2S, TNFRSF12A, LDLR, RGS16, FUS, ANXA1, EGR2, DUSP5, RFX2, DNTTIP2, CEBPB, PDK4, RBM25, IFI44L, CD55, SOCS2, EIF5, STOM, YPEL2, TAGLN2, MT1X, HBEGF, KDM6B, MEDAG, ENTPD1, BCL6B, CASKIN2, TAMALIN, PROX1, CALCRL, PCDH12, CALD1, HEG1, SBDS, EHD4, DDX5, SLC12A2, PIK3R1, NCOA7, TNFAIP3, CWC25, KMT2E, CD9, IRAK3, DNAJB1, HNRNPF, RORB, ZBTB16, CFAP20, FAM177A1, LCN6, MAFF, CCDC68, CYCS, ATP1A1, HNRNPA2B1, VGLL4, SPAG9, EGR3, PIM1, MT1E, CSRNP1, CEBPD, LSR, COCH, HES4, EVL, CDC42EP2, HIC1, RBM39, TPM2, BTG2, YBX3, IL32, HLA-DRB1, NAMPT, ODC1, FAM133B, LRATD1, MDFIC, PNP, BPTF, ANGPTL2, ZFP36, FOSB, PLCG2, TSHZ2, TMEM70, MINDY2, PPP1R15A, MYADM, HNRNPA0, DDX21, TUBA1C, FOSL1, JAG1, NUCLEOLIN, SMTN, DDX3X, IQGAP1, DNAJA1, JOSD1, PCM1, LUZP1, LDHA, YWHAH, IFRD1, LIMCH1, JMJD1C, MIDN, REL, NECTIN2, INSIG1, SKIL, RBBP6, DUSP2, C2CD4B, PLEKHG1, LMCD1, PRSS23, KIAA0040, SERPINB1, TUBB6, NOLC1, NASP, HIPK2, SYNM, TACC1, DPH3, SNAPC1, CREM, ADAMTS9, JUND, SMARCA5, ATP2B1, TNFRSF10D, GADD45B, HSPA8, PDGFA, NFKBIA, ITPKC, ARFGAP3, TPM4, GUCY1A1, KLF4, TRIB1, SERPINE1, UPP1, TAF13, NFKBID, GOLGA8A, CHSY1, RALGDS, HSP90AB1, EIF1, THSD4, VAMP2, SDCBP, SORBS1, PPP1R15B, H3-3B, BCL3, ITGA9, CALM1, B4GALT5, MLF1, STAT3, NR4A2, IL6ST, TPM1, ZC3HAV1, MYH11, FMO2, HNRNPA3, FOSL2, SEMA4A, NHERF2, SPTY2D1, BCLAF1, CERT1, CKB, CD83, FLT1, TUBB4B, NFIL3, C11orf96, TOPORS, RYBP, PPP1CB, HYAL2, FDX1, GPATCH2, UBE2D3, AMD1, BHLHE40, TUBB2A, INHBA, CCL2, KLF10, PALMD, IFI27, XAF1, NUFIP2, EIF4A1, NR4A1, ADRB2, PCF11, MCL1, NEDD9, JDP2, ID1, SLC2A3, MIDEAS, INPP1, FILIP1L, SRGN, TAF7, TSPAN5, ITM2A, SNAI1, CHD1, VPS37B, DDR2, ABCG2, KLF6, TLE4, HSPB8, CDC42EP3, SELENOK, ITPR1, TIPARP, TIMP3, LMNA, FKBP5, IER5, AKAP9, KBTBD2, PXDC1, ZNF331, BZW1, SRSF10, CCNH, RGCC, UBC, NFATC1, CEMIP2, ADAMTS1, RBP1, BAIAP2, TOB2, MAPK1IP1L, SERTAD3, DDX3Y, HSPA1B, NFKBIZ, KPNA4, ELL2, HLA-DRB5, GPRC5A, PPFIBP1, FAM107B, SLC1A5, SPRY4, TXN, ARF6, DEK, CD200, AFF4, NRARP, CELF2, SMOC1, PDLIM5
Column: supplementary_table_1.xlsx-DEG_pc-S-EC2-Unnamed_16

Genes (193): CNPY2, ATP6V0E1, CD63, KRTCAP2, GIMAP4, LMO2, FBN1, FOXC1, LYL1, RPL7A, RPS27L, TOMM7, HLA-A, PLSCR4, RPL19, NR2F2, SEC11A, PECAM1, COMMD6, RPS24, GBP2, MRPL17, RPS26, MMRN1, NUPR1, PRDX5, ENG, ACKR4, IGFBP7, TMSB4X, HHEX, TIMP2, RASA4, MIF, RPS4X, RNASE1, MRPL51, HLA-DQA2, NDUFB1, COL12A1, RPS3, HAPLN3, VWF, GPR146, A2M, COPRS, PRDX2, EFEMP1, PSMB9, ST6GAL1, GJA4, ROBO4, RPS9, FBLN2, PARK7, RPS29, ARL2, RPS27, PIM3, PLAAT4, RPL27A, RPL23A, SELENOH, ARL4A, MPZL2, ERAP2, S100A6, YPEL3, NRGN, GIMAP1, BTN3A2, RPL32, PLAAT3, GIMAP7, CLDN5, CCL14, ERP29, SNCA, RPL34, VAMP5, STAB1, PSMB8, RPL11, MYL12A, NPC2, FLI1, AP2S1, PDLIM2, DKK3, RPS3A, SMAD1, RPL15, TSPO, CD151, S100A13, NFIB, FIS1, RPS18, ALDH1A2, TIMP1, IGFBP4, MRTFB, CTSC, PFDN5, EDN1, SLC3A2, SERF2, NNMT, HLA-C, SOX18, LSM2, RPL38, FTL, POLE4, RAB38, GMFG, PLVAP, UXT, BBLN, KCTD12, DEPP1, GUK1, AKR1C2, RPL37, ANXA2, RPS14, IGFBP2, RPS4Y1, CMIP, PTMS, NDUFC2, FLRT2, BRI3, IL33, MGP, COXFA4, TUBB, IFITM1, RPL3, REXO2, CRIM1, NUAK1, HSPG2, MINDY4, TNFSF10, HLA-DRA, RPS19, AKR1C3, UQCRB, RPL18, ATP5MJ, ELOB, RPL26, RPS19BP1, CST3, BMP4, LAP3, GIMAP8, RPLP1, EGLN3, WFS1, RPL30, ATP5F1E, OAZ1, IMP3, GIMAP6, INMT, CARD16, KIT, RPS2, B2M, SOX7, ARF5, GPX4, HLA-DMA, NDUFB7, NAA38, MAFB, RPL36AL, CDH13, ARRDC3, RPL37A, ARHGDIB, MYL12B, RPL27, CCDC3, APOD, GIMAP2, SPARC, FAM167B, OLFM1, NOSTRIN, HRCT1
Column: supplementary_table_1.xlsx-DEG_pc-S-EC2-Unnamed_24

Genes (230): FAM107A, NDRG1, HSPH1, PDLIM5, TPM1, SYNM, CD55, HNRNPA2B1, H3-3B, PDE4B, HSPA1A, NFKBIA, SEMA4A, GAPDH, CLIC1, CD59, INPP1, DUSP5, PPP1R14A, IGFBP6, ARHGAP26, FOS, CCND1, PTP4A3, TMBIM1, PALMD, STAT3, ID1, CALD1, RSRP1, TUBB4B, CYCS, TUBB2A, PIK3R3, SERPINB1, RTN4, UBE2S, AKAP13, PPL, CALM2, HLA-DRB5, FLNA, INHBB, VSIR, APOLD1, SELENOK, SERTAD1, BHLHE40, CKB, ACTB, NR4A1, CREM, RGS16, FOSL2, HYAL2, DPYSL3, NR4A2, TPM4, PMP22, PRSS23, CDKN1A, GGT5, SORBS1, LRATD1, PACSIN2, ACKR1, MAT2A, PLK3, PLXNA2, PDLIM4, DNAJB1, DES, PLCG2, CCL2, MYL9, TPM2, YWHAZ, SOX18, HLA-DQA1, B4GALT5, ATP1A1, IL33R, FKBP11, CELF2, H2AX, HLA-DPB1, EIF4A1, S100A11, EPS8, SMOC1, HNRNPAB, HLA-DQB1, PDLIM1, HSPA8, MYH11, DDX3X, RGCC, HLA-DPA1, CRIP2, RFK, ANXA1, NEDD9, ADRB2, NFATC1, TSC22D1, SYNPO2, ISG20, MCL1, ID3, TNFRSF10D, NFKBID, TSC22D3, JUNB, KDM6B, RND1, BRD2, JDP2, FAM107B, PDLIM3, SLC2A3, HSPA1B, SBDS, PITPNC1, ENDOD1, DYNLL1, HIPK3, IRF1, TNXB, GADD45B, CSRNP1, EVL, NBL1, TM4SF1, CNN1, SKIL, ADAMTS1, LMCD1, LCN6, TAMALIN, ACTG1, HLA-DRB1, MCAM, SH3BGRL3, PPP1R15A, DIPK2B, ARL5B, TUBB6, FOSB, ADIRF, ACTA2, CRIP1, HES4, TUBA1C, DDR2, SERPINE1, AREG, CAV2, GLUD1, ATP1B3, EGR1, ATP2B1, HSPB8, PLPP1, LDHA, SQSTM1, CALM1, ANGPTL2, DDX21, KRT18, BIRC3, NFATC2, TAGLN2, IL4R, ARID5A, MIDN, IER5L, SLC38A2, TNFRSF12A, CXCL2, THBD, NRARP, ADAM15, YBX3, TBX1, IER2, FUS, PLEKHO2, ZNF331, SOD2, S100A10, PER3, LMNA, HLA-F, CD74, FDX1, ZFP36, HBEGF, LGALS3, PER2, FILIP1L, LRRFIP1, STC1, WWTR1, SELENOM, MYADM, DUSP2, ITGA5, CSF3, BZW1, KRAS, MGP, PLP2, INSIG1, GPATCH2, EMP1, CPE, CD9, TAGLN, INTS6, CHSY1, ITPR1, MYLK, GPRC5A, DNAJA1, ICAM1, ACTG2, SRSF7, ESYT2, CCN1, BTG2
Column: supplementary_table_1.xlsx-DEG_pc-S-EC2-Unnamed_32

Genes (232): SOCS3, JUND, ICAM1, PLK3, RBP1, MT1A, LDLR, TTN, NFKBID, SRRM2, ARF6, ACTB, TOPORS, NR4A2, PROX1, CDKN1A, SFPQ, CCNL1, LPL, H3-3B, ZFP36L1, IER2, IL6ST, ISYNA1, EIF1, BHLHE40, CDC42EP2, PIK3R3, EIF2AK2, THBD, TNFRSF10D, IFI6, ZFAND5, MTRF1L, CCL2, EGR3, VPS37B, NR4A1, SELE, MEST, BTG3, MARCKS, C2CD4B, TMEM70, ITGA9, TAMALIN, ODC1, NKTR, PODXL, SLC2A3, DNTTIP2, SOX17, ABCG2, KLF4, PTGS2, TRA2B, PIM1, BZW1, YBX3, IL32, JMJD1C, ELF1, IRF2BPL, AKR1C1, IGFBP5, PXDC1, LIMCH1, KDM6B, IGFBP3, MYADM, KLF10, UBC, STXBP6, VAMP2, LUZP1, HIC1, CCND1, DLC1, BCLAF1, CERT1, MCL1, CAVIN2, FOXC2, TJP1, TSPYL2, KIAA0040, KLF9, NFATC2, GADD45B, EIF5, CSRNP1, MAFF, EGR2, C11orf96, AKAP12, FOSB, NEDD9, RGS5, YWHAZ, RHOU, NFIL3, DUSP2, FOXO3, ITM2A, FAM110D, DUSP5, TLE4, CEBPD, SLC1A5, ADGRF5, LRATD1, CDC42EP3, AKIRIN1, FXYD6, MLF1, EGR1, BAZ2B, ADAMTS9, ENAH, KLF6, BST2, HBB, DDX3Y, NET1, DDX5, NFKBIA, ZFP36, MAP3K8, BPTF, ADAMTS1, MYC, SON, TIPARP, CD14, IER5, EMP1, MT1E, DDIT4, FUS, NASP, ADAMTS4, ITGA2, FILIP1L, ACKR3, COCH, FMO2, RALGDS, ARGLU1, MT2A, NCOA7, PPP1R15A, KMT2E, TSC22D2, TIMP3, DDX21, UBE2D3, CD200, RORB, TAF7, BTG2, DIS3, SYNE1, HS3ST1, NHERF2, MIDN, MT1M, TFPI, PDK4, TPM3, AP1S2, EHD4, UTRN, PCM1, TSHZ2, THSD4, RBMS3, NFKBIZ, CEMIP2, UPP1, CDC42EP4, SMTN, CREB5, MT1X, SERTAD1, MINDY2, PTPN12, BAG3, RND1, HNRNPU, MX1, HSPA1B, GUCY1A1, INSIG1, IFI44L, KMT2A, LIFR, ATF3, SRGN, DNAJA1, MAP1LC3B, RGCC, CALCRL, SGK1, PRRC2C, PLAUR, FAM107A, ELOC, TNFAIP3, AMD1, PTGDS, ITPKC, FOSL1, CDKN2D, XAF1, SLC25A25, SELENOW, TRIB1, STC1, MIDEAS, APOLD1, ZBTB16, RBM39, IRF1, PNP, IFI27, FKBP5, SOCS2, B3GNT5, HBEGF, CSF3, HSP90AB1, TPST2
Column: supplementary_table_1.xlsx-DEG_pc-S-EC2-Unnamed_40

Paper: PMC10831540 (part 2 of 3)
